Paper: PMC5683423
Source: Rummagene, which extracts columns of genes from supplementary tables. Genes are given as human symbols even where the study used another organism, and not in the table's order.

Column: v1.xml-Table_2-HYPERTROPHIC_CARDIOMYOPATHY_TARGETED_TEST_RESULT
Genes (6): TNNI3, MYH7, ABCC9, MYBPC3, ACTN2, MYL2

Column: v1.xml-Table_3-Gene
Genes (5): EYA4, APP, CHEK2, SQSTM1, F5
